Paper: PMC10058090 (part 1 of 2)
Source: Rummagene, which extracts columns of genes from supplementary tables. Genes are given as human symbols even where the study used another organism, and not in the table's order.

Column: pbio.3001778.s011.xlsx-Fig2D-Gene_name
Caption: is shown. The underlying data for Fig 1B and 1C can be found in **S1 Data**  Underlying data for Figs 1B, 1C, 2B, 2D, 2E, 2F, 2G, 2H, 3C, 3D, 4A, 4C, 4D, 4F, 4G, 5D, 6C, 6D, 6E, 6F, 6G, S1A, S1B, S1D, S1E, S2B, S2C, S2E, S2F, S4A, S4C, S4D, S5C, S5D, S5E, S6A, S6C, S6D, S7E, S8B and S8C.(XLSX)  Click here for additional data file
Genes (769): ABCA1, ABCA5, ABCA7, ABCD1, ABCE1, ABCG1, ABHD10, ABHD12, ABI2, ACAT1, ACSL1, ACSS1, ADAM10, ADAM9, ADAMTS12, ADAMTSL4, ADCK1, ADD1, ADGRA3, ADH5, ADIRF, ADPRHL1, AFAP1L1, AFG2A, AGK, AHNAK, AKR1C3, ALDH6A1, ALPK1, AMH, ANAPC1, ANKRD11, ANKRD13B, ANKRD17, ANKRD50, ANKRD52, ANO8, ANP32A, ANXA2, ANXA8, ANXA8L1, AP1AR, AP2A1, APCDD1L, APLP2, APOBEC3F, AREG, ARHGAP29, ARHGAP31, ARHGEF10L, ARHGEF17, ARHGEF18, ARHGEF28, ARID5B, ARL8B, ARLN, ARRB2, ATF2, ATOSA, ATOX1, ATP10D, ATP1B1, ATP5F1A, ATP5MC3, ATP5MK, ATP6V0A1, AURKB, B3GALT5, B9D1, BAIAP2, BANF1, BCCIP, BDH2, BHLHE41, BLTP1, BMAL2, BMF, BMP1, BMP4, BMS1, BORCS6, BRAF, BRCA2, BRIX1, BST2, BTBD7, BTF3, BUB1, BUD13, C11orf68, C18orf54, C1QBP, C1orf159, C1orf198, C1orf21, C4orf46, C5orf34, CABLES1, CAMSAP2, CAPN1, CAPRIN2, CASP8, CCAR1, CCDC3, CCDC68, CCDC80, CCNA2, CCNY, CD24, CD74, CD99, CD99L2, CDCA7, CDCA7L, CDH11, CDK5RAP1, CDON, CEMIP2, CENPE, CENPF, CENPU, CEP295, CEP350, CERT1, CES2, CFAP97, CFLAR, CHCHD3, CHD2, CHEK1, CHML, CHST10, CHURC1, CIAO1, CKAP2L, CKS2, CLASP1, CLCN6, CLCN7, CLDN7, CLU, CMKLR2, CNIH3, CNOT11, COA4, COL4A5, COL4A6, COL5A1, COL6A3, COPS3, CORO2A, COX7B, CPOX, CPT2, CPVL, CREBBP, CREG1, CRIP2, CTSC, CTSS, CWC22, CWC27, CYBRD1, CYP2U1, CYREN, CYSTM1, DCAF16, DCAF17, DCPS, DCUN1D5, DDX10, DDX18, DDX39A, DENND2A, DENND3, DENND6B, DHX15, DISP2, DNAJC13, DNAJC9, DOP1B, DPP4, DPY19L3, DSP, DUSP4, DUSP8, DVL2, DYNC1I2, DYNLL2, DYSF, E2F5, EI24, EIF1AX, EIF3D, EIF4E, EIF5A, EIF5AL1, EIF5B, ELK4, EMP1, EMP3, ENDOD1, ENY2, EP400, EPAS1, EPG5, EPHA4, EPHB3, EPHX1, EPS8L2, ERGIC1, ERH, EVC, EVI5, EVPL, EXOC4, EXOSC9, F11R, F13A1, F2R, FAM114A1, FAM131A, FAM20C, FAM3C, FAT1, FAT4, FAU, FBXO17, FCGRT, FHDC1, FIG4, FKBP7, FLVCR2, FOSL1, FOSL2, FOXQ1, FSCN1, FST, FTL, FUT8, FZD7, G0S2, GALNT1, GALNT14, GAR1, GAS6, GASK1B, GCNT1, GEMIN4, GGT5, GGT7, GJA3, GLRX5, GMPR, GNAS, GNB4, GPATCH4, GPD2, GPKOW, GPR137B, GPR153, GPR39, GPRC5A, GREB1, GRIK2, GSTA4, GSTCD, GUF1, H2AX, H2AZ1, HASPIN, HAT1, HAUS1, HAUS2, HAUS3, HCAR1, HCN4, HDAC11, HEG1, HHAT, HID1, HINT1, HINT3, HIPK2, HIVEP3, HLA-B, HMBS, HMGB2, HMGN2, HNRNPA2B1, HNRNPA3, HNRNPD, HNRNPF, HNRNPH3, HS1BP3, HS3ST1, HSPA13, HSPA4L, HSPD1, HSPE1, HTR1D, HTT, HYLS1, ICA1, IDI1, IFFO2, IFI27L2, IFT27, IFT57, IGFBP3, IGFBPL1, IGSF3, IHH, IMP4, ING3, INHBB, INPP4B, INPP5K, INSYN2B, INTU, IRS1, ITGB2, ITGB3, JADE1, JPT1, KANSL3, KAT2B, KCNAB2, KCTD11, KDELR3, KIAA0232, KIRREL1, KITLG, KLF13, KLHDC8B, KLHL23, KLHL24, KRT81, L1CAM, LAMA5, LAMB2, LAMB3, LAP3, LAPTM5, LASP1, LEMD2, LEPROT, LETM1, LETMD1, LHFPL2, LIN54, LIPA, LLGL2, LMNTD2, LONRF2, LOXL2, LPAR1, LPAR5, LRRC8C, LSM3, LSM5, LSM6, LSM7, LYAR, MACF1, MACIR, MAD2L1, MAGOH, MAOA, MAP2, MAP3K21, MAP4K4, MAP4K5, MAX, MBOAT2, MBP, MCM6, MCUB, ME2, MED1, METAP1, METRN, METTL5, METTL8, MFGE8, MFSD2A, MFSD6, MIA2, MIB1, MIF, MIPOL1, MKI67, MMP14, MMP15, MMP24OS, MPV17L2, MRPL1, MRPL11, MRPL13, MRPL21, MRPL32, MRPL52, MRPL9, MRPS18C, MRPS22, MRPS9, MSANTD2, MTHFD2L, MTHFR, MTMR2, MYCBP2, MYH15, MYL6, NAA15, NAAA, NAB1, NAF1, NARS1, NAV1, NAV3, NBPF3, NBPF8, NCAPH, NCK2, NCOA4, NDRG1, NDUFS5, NEDD9, NEIL3, NEU1, NEXN, NFKB1, NIF3L1, NKAPD1, NME2, NME4, NMNAT2, NOTCH2, NPAS2, NPM3, NQO1, NSD2, NTN4, NUP205, NUP35, NUP54, NUP88, NXF1, OBSL1, OCIAD2, OLA1, ORC2, ORC4, OSBPL6, OSTM1, OTUD4, P2RX4, PACRGL, PAFAH1B2, PAICS, PATJ, PCBP2, PCDHGB2, PCOLCE2, PDCD4, PDCL3, PDE5A, PEA15, PEMT, PFDN2, PFDN4, PFKP, PGLS, PIGW, PIMREG, PKMYT1, PLA2G12A, PLCD3, PLD2, PLEKHA1, PLEKHG4, PLEKHH3, PLK4, PLPP3, PLPP4, PLRG1, PLXNB3, PMP22, PNPLA2, PODXL, PODXL2, POGLUT3, POLR1B, POLR2B, POLR2D, POLR2F, PPAT, PPM1H, PPME1, PPP1R13L, PPP1R14B, PPP6R3, PRELID1, PRKCA, PRKCE, PRKDC, PRLR, PRNP, PRPF19, PRPF40A, PRPF8, PRPSAP2, PRRC2C, PRUNE1, PRXL2A, PSD4, PSMA3, PSMA6, PSMC4, PSMD14, PSPC1, PTGES, PTK2B, PTK7, PTPN14, PTPRJ, PTPRS, PTTG1, PTTG1IP, PXDN, PXK, PYGL, QKI, QSER1, R3HDM1, RAB1B, RAB30, RAB37, RAB3GAP1, RABAC1, RAD1, RALB, RAMP1, RAPGEF2, RAPH1, RASSF7, RAVER2, RBBP8, RCSD1, REEP3, RGS17, RGS4, RIF1, RNF4, RPA1, RPL10A, RPL11, RPL17, RPL24, RPL29, RPL31, RPL32, RPL34, RPL35A, RPL36, RPL37, RPL37A, RPL38, RPL41, RPLP1, RPRD1A, RPS15, RPS16, RPS20, RPS21, RPS23, RPS24, RPS25, RPS27L, RPS29, RPUSD4, RTN2, S100A11, S100A4, SACS, SAP130, SAT2, SCD, SCLT1, SCP2, SDAD1, SELENOH, SERINC2, SERPINA1, SERPINE2, SERPINH1, SGO2, SGSM2, SH3BGRL3, SH3D19, SH3PXD2B, SIPA1, SIX5, SKA1, SKP2, SLAMF7, SLBP, SLC16A13, SLC20A1, SLC25A12, SLC25A35, SLC25A6, SLC2A1, SLC2A4RG, SLC35F2, SLC35F5, SLC37A1, SLC37A2, SLC38A7, SLC39A8, SLC41A3, SLC43A2, SLC45A3, SLC46A3, SLC4A7, SLC7A11, SLIRP, SMG1, SMPD4, SNRPD1, SNRPD2, SNRPE, SNTB1, SNX33, SORBS2, SORL1, SORT1, SOX13, SOX4, SP110, SPC25, SPEN, SPINT1, SPRY2, SPSB3, SREBF1, SRP72, SRSF6, SRXN1, SSB, SSBP1, STARD7, STAT3, STC1, STEAP1, STIM2, STK10, STK40, STMN3, SUB1, SYNPO, SYTL2, TACC3, TADA2B, TAF15, TANC1, TANGO2, TBC1D2B, TBCA, TBL3, TCN1, TFAM, TGM2, THBD, THRA, TIFA, TIMM13, TIMM8B, TIMM9, TIPARP, TLCD2, TLN2, TLR2, TLR4, TMA16, TMA7, TMC6, TMEM102, TMEM127, TMEM135, TMEM237, TMEM255B, TMSB4X, TNFRSF10D, TNFRSF12A, TNFRSF1B, TNFRSF21, TNXB, TOM1L2, TOMM22, TOMM5, TOP3A, TP53, TPBG, TRDMT1, TRIR, TRMT112, TSC22D1, TSPAN15, TST, TTC12, TTC3, TTF2, TTL, TTYH3, TXK, TXLNG, TXN, TXNIP, TXNL1, UBE2K, UBE3D, UBL3, UBR3, UCHL3, UGGT1, UNC93B1, UQCC3, USO1, USP24, USP38, USP7, UST, UXS1, VAMP2, VARS1, VEGFA, VEGFB, VPS13A, VPS13D, WBP2, WDR12, WDR75, WDR81, WDSUB1, WFS1, WRAP53, YBX3, ZBED3, ZBTB35, ZBTB38, ZBTB7B, ZC3H15, ZC3H8, ZC3HAV1, ZC3HAV1L, ZFR, ZFYVE28, ZGRF1, ZMAT2, ZNF175, ZNF202, ZNF224, ZNF251, ZNF395, ZNF579, ZNF704, ZSCAN18, ZW10

Column: pbio.3001778.s011.xlsx-Fig6E-Gene_name
Genes (996): ABCE1, ABTB1, ACOT1, ACP2, ACSF2, ACSS2, ACTL6A, ACTR3B, ADAMTSL4, ADAMTSL5, ADAT2, ADCY3, ADGRA3, ADIPOR1, ADPRHL1, ADSL, AEN, AFG2B, AGAP4, AGMAT, AGPAT5, AHCY, AIMP2, AIRIM, AK2, AKAP1, ALDH3B1, ALKBH2, ALPP, AMD1, AMH, AMIGO2, ANAPC5, ANKRD13B, ANO2, ANP32E, ANXA4, AP1AR, AP3S2, APH1B, APOL1, AQP3, ARHGAP19, ARL2BP, ARL4C, ARL6, ARL8A, ARMC6, ARMH4, ARRB2, ARSA, ARSD, ASAH1, ATAD3A, ATAD3B, ATG16L1, ATIC, ATOH8, ATOSB, ATP6V0A2, ATP6V0D1, AUNIP, AURKA, B3GALNT2, B3GALT4, B3GNT7, B3GNT9, BAG2, BAIAP3, BCAM, BCS1L, BDNF, BLCAP, BLM, BMF, BMP4, BMPER, BNIP3L, BOP1, BORA, BRI3BP, BRIX1, BUB1B, BYSL, BZW2, C1QBP, C4orf46, CACFD1, CALCOCO1, CALCR, CAMK2N1, CAPNS1, CASTOR1, CAVIN1, CCDC138, CCDC17, CCDC80, CCDC86, CCDC92, CCNA2, CCNB1, CCNB1IP1, CCNG2, CCT2, CCT3, CCT5, CCT6A, CD14, CD24, CD59, CD83, CDA, CDC20, CDC25A, CDC25C, CDC45, CDC7, CDCA5, CDCA7, CDCA8, CDK18, CDKL1, CDKN1C, CEBPZ, CENPI, CENPK, CENPL, CENPN, CEP55, CEP76, CEP83, CERCAM, CFP, CHAC2, CHEK2, CHPF, CHRNA5, CIP2A, CLIC3, CLIC5, CLUH, CMKLR2, CMTM3, CNIH3, COA7, COL1A2, COL27A1, COL6A2, COL8A1, COL9A2, CORO1B, CPA4, CPAMD8, CPAP, CPQ, CPT2, CREBL2, CRLF3, CRLS1, CRTAM, CRY1, CRY2, CRYBG2, CSE1L, CSF2, CSF2RA, CSF3, CSNK1D, CST1, CST2, CST3, CST4, CST7, CSTF3, CTF1, CTPS1, CTSA, CTSB, CTSO, CX3CL1, CXCR4, CYB5D2, CYB5R3, CYBRD1, CYP27A1, CYS1, DAB2, DACT2, DAP, DAZAP1, DAZAP2, DBF4, DBF4B, DBN1, DBP, DCAF13, DCAF16, DCTPP1, DDIAS, DDN, DDX18, DDX21, DDX39A, DDX55, DENND6B, DEPDC1, DEPDC1B, DEPP1, DESI1, DGCR2, DHFR, DHODH, DHX37, DIMT1, DIXDC1, DKC1, DKK1, DLGAP5, DNA2, DNAH14, DNAJA3, DNAJC2, DNASE1L1, DOK4, DPH2, DPH7, DRC9, DSCC1, DUS3L, DUSP10, DUSP8, DYRK1B, ECM1, EDN1, EEF1AKMT4, EEF1E1, EEF2KMT, EFEMP1, EFEMP2, EFNB3, EHD2, EIF1AX, EIF2A, EIF2B5, EIF2S3, EIF3B, EIF3J, EIF4A1, EML5, ENOSF1, ENTR1, ESCO2, ETF1, EXOC5, EXOSC2, EXOSC5, EZH2, FABP5, FAM111B, FAM216A, FAM234A, FAM241A, FANCA, FANCB, FANCD2, FANCG, FANCI, FARSA, FARSB, FASTKD3, FASTKD4, FBLIM1, FBLN1, FBXL2, FBXO2, FBXO45, FBXO5, FBXW4, FCGRT, FERMT1, FHL1, FILIP1L, FIRRM, FKBP4, FLOT2, FNDC4, FOLR1, FOXO4, FOXQ1, FRRS1, FSBP, FSTL1, FUBP1, FUCA1, G6PD, GABARAPL1, GALNT13, GART, GAS6, GASK1B, GBP2, GBP3, GCFC2, GCH1, GDPD5, GEMIN4, GFPT2, GGT5, GM2A, GMPS, GNG7, GNL3, GNPNAT1, GPATCH4, GPC1, GPHN, GPRC5A, GPRC5C, GPSM3, GPX3, GRN, GRPEL1, GRWD1, GSN, GSTM2, GTF2H2, GTPBP3, GTPBP4, GYG2, H2AC6, HAUS7, HBP1, HDAC11, HDAC5, HDAC7, HELLS, HEXIM1, HHAT, HIC2, HJURP, HLA-C, HLA-E, HMGCL, HMGCS1, HMOX1, HNRNPA1, HNRNPH1, HNRNPH3, HNRNPR, HOMER2, HROB, HSPA4L, HSPA8, HSPA9, HSPD1, HTRA1, HTRA3, ICAM5, IDH3A, IDI1, IFRD2, IMP4, IMPDH2, INHBB, INTS10, INTS13, INTU, IPO4, IQCB1, IRAK1, IRX5, ISCA1, ISOC1, ITFG1, ITGB2, ITGB3, ITGB3BP, ITM2C, IVNS1ABP, JDP2, JPH2, KANTR, KARS1, KAT2A, KATNB1, KCNN4, KIF11, KIF15, KIF18A, KIF18B, KIF22, KIF2C, KIF5B, KIFC1, KLC4, KLHL23, KLHL24, KNDC1, KRI1, KRT81, L2HGDH, L3HYPDH, LAMP1, LAMP2, LAP3, LAPTM5, LARP1B, LBH, LBX2, LEPROT, LGALS9, LHPP, LIG1, LIMS2, LIN9, LIPH, LITAF, LLGL2, LMBR1L, LMF1, LMNB1, LMNB2, LOX, LOXL3, LPAR1, LRP10, LRPPRC, LRRC15, LRRC8B, LSM11, LTV1, LYAR, LYRM9, LZTS3, MAD2L1, MAGED1, MAGED2, MAK16, MARCHF2, MARS2, MARVELD1, MASTL, MATR3, MBLAC2, MCIDAS, MCM10, MCM2, MCM3, MCM4, MCM6, MCM7, MCM8, MCOLN2, MCOLN3, ME2, MEGF6, MEIS3, MELK, MELTF, METAP1, METAP1D, METTL3, METTL8, MEX3A, MFGE8, MFSD2A, MGAT4B, MINDY1, MKNK2, MLPH, MMP11, MMP14, MMP19, MMP24, MMP24OS, MNS1, MR1, MRM1, MRPL3, MRPS2, MRRF, MRTO4, MSLN, MSMO1, MSTO1, MTA2, MTARC1, MTBP, MTFP1, MTFR2, MTHFD1, MTHFD1L, MTHFD2, MTRR, MUC1, MVP, MX1, MXD4, MXRA7, MXRA8, MYBBP1A, MYBL2, MYC, MYH15, MYL9, MYO19, NAA15, NAA50, NACC1, NAGS, NANOS1, NASP, NAT10, NATD1, NCAPG, NCAPG2, NCAPH, NCKAP5L, NDC80, NECAP2, NECTIN3, NEIL3, NEK2, NEK8, NEU1, NEU3, NEXN, NFXL1, NGFR, NIFK, NIP7, NIPSNAP1, NKRF, NLE1, NME1, NOB1, NOC2L, NOC3L, NOL11, NOL4L, NOL6, NOLC1, NOP14, NOP16, NOP2, NOP56, NOP58, NPM1, NPR1, NPTN, NREP, NSRP1, NSUN2, NSUN6, NTN4, NTNG2, NUCB1, NUCLEOLIN, NUF2, NUP107, NUP35, NUP43, NUP54, NUP62CL, NUP85, NUP88, OAS1, ODAPH, ODC1, OLFML3, OPN3, OPRL1, OPTN, ORAI3, ORC1, ORC6, OS9, OSBPL5, OSGIN1, OTUD3, OTUD6B, OXCT1, OXTR, P2RY11, P2RY6, PA2G4, PABPC4, PABPN1, PAICS, PAK1IP1, PALM, PAQR3, PARP1, PARP2, PARP3, PARPBP, PAXBP1, PBXIP1, PCOLCE2, PCYT2, PDCD11, PDCD2L, PDE3B, PDK2, PDSS1, PEA15, PFAS, PFKM, PGAM5, PGAP6, PGM2, PIF1, PIGL, PIGW, PIK3IP1, PINK1, PLA2G15, PLA2G4C, PLD3, PLEKHA1, PLIN3, PLK1, PLK4, PLPPR2, PLSCR4, PMS1, PNN, PNO1, PNP, PNPT1, PNRC1, POLD1, POLD2, POLE2, POLR1B, POLR1C, POLR1E, POLR3E, POLR3G, POLR3H, POP1, PPAN, PPARGC1B, PPAT, PPIL1, PRC1, PRELP, PRIM1, PRKAA2, PRKCZ, PRMT1, PRMT3, PRMT5, PROM2, PRPF19, PRSS23, PRXL2A, PSAP, PSAT1, PSG1, PSG4, PSG5, PSG9, PSKH1, PSMC3IP, PSRC1, PTCD3, PTDSS1, PTK6, PTTG1IP, PUM3, PUS1, PYGL, PYROXD2, QSOX2, QTRT1, QTRT2, RAB3D, RABEPK, RAD51AP1, RAD54B, RAD54L, RASSF4, RBBP8, RBM28, RBMX, RBPMS2, RCC1, RECQL4, REEP3, RETREG2, RETREG3, RFC3, RFC5, RFFL, RGL2, RHBDD2, RHOJ, RHOQ, RIOK1, RIOX1, RIOX2, RNASE1, RNASEH1, RNPEPL1, RPA1, RPF2, RPL4, RPL7L1, RPP40, RPS10-NUDT3, RPS2, RPS6KA5, RPSA2, RPUSD4, RRAGC, RRAS, RRM1, RRM2, RRP1, RRP12, RRP8, RRS1, RSL1D1, RSPH3, RTL8C, RTTN, RUMY1, RUMY2, RUMY3, RUVBL1, SACK1D, SAPCD2, SARAF, SARDH, SASS6, SCARF2, SCFD2, SCLT1, SCLY, SCN1B, SCNN1A, SDC2, SDC3, SEH1L, SELENOP, SEMA6C, SERBP1, SERINC1, SERINC2, SET, SEZ6L2, SF3A3, SFXN1, SFXN2, SFXN3, SFXN4, SGK1, SGO2, SGSH, SH2D5, SH3BGRL, SHC2, SHCBP1, SHISA4, SHISA5, SHQ1, SIGIRR, SIGMAR1, SINHCAF, SKA1, SKA3, SKP2, SLAMF7, SLC17A5, SLC17A9, SLC19A2, SLC1A5, SLC25A1, SLC25A15, SLC25A19, SLC25A32, SLC25A33, SLC27A1, SLC2A10, SLC2A3, SLC2A5, SLC31A2, SLC35F2, SLC35G1, SLC37A2, SLC39A11, SLC40A1, SLC43A2, SLC43A3, SLC44A2, SLC67A1, SLC7A2, SMIM10L2B, SMIM14, SMPD1, SNAI2, SNAP91, SNN, SOD3, SORBS3, SORD, SOWAHC, SOX4, SP110, SPAG5, SPDL1, SPIN4, SPINT1, SQSTM1, SRM, SRPRB, SRRT, SSR1, SSRP1, SSX2IP, ST3GAL5, ST6GALNAC2, STC1, STEAP1, STING1, STK26, STK40, STOM, STX12, SUSD1, SUV39H1, SUV39H2, SYNC, SYT1, SYT17, TAF1D, TAF4B, TAF5, TANGO2, TAPBP, TARBP1, TAX1BP3, TBC1D17, TBC1D2, TBC1D30, TBC1D31, TBKBP1, TCN2, TCOF1, TCP1, TCTA, TEF, TFAP4, TFB2M, TFRC, TGFB1I1, TGFB2, TGIF2, THAP8, THOC1, THOP1, THUMPD2, TIMCC, TIMM21, TIMP2, TIMP3, TIPIN, TK2, TLCD2, TM7SF2, TMBIM1, TMEM102, TMEM121B, TMEM139, TMEM140, TMEM169, TMEM177, TMEM201, TMEM255B, TMEM38B, TMEM86A, TMEM8B, TMEM92, TMPO, TMPRSS9, TNFRSF10B, TNFRSF1A, TOE1, TOM1, TOMM20, TOMM34, TOMM40, TOMM70, TONSL, TP53I11, TP53INP1, TP53INP2, TPRG1L, TPSB2, TRABD2A, TRAP1, TRAPPC6A, TRIOBP, TRIP13, TRIT1, TRMT1, TRMT11, TROAP, TRPM4, TSEN2, TSPAN10, TSPAN2, TSPAN31, TSPYL1, TSR1, TTC13, TTK, TTL, TTLL12, TTYH3, TUBA1A, TUBE1, TWNK, TXNDC12, TXNIP, TYMS, UAP1, UBIAD1, UBL3, UCHL5, UCK2, UHRF1, URB2, USP1, UTP14A, UTP15, UTP4, VARS1, VASN, VAT1, VEGFA, VIPR1, VPS9D1, VRK1, VRK3, VSIR, VSTM2L, VTN, VWA5A, WARS2, WBP1L, WBP2, WDR12, WDR17, WDR27, WDR3, WDR43, WDR5, WDR74, WDR75, WDR76, WDR77, WIPI1, WRNIP1, WSB2, XK, XRCC2, XRCC3, YARS1, YIPF3, YIPF5, YPEL3, YPEL5, ZBTB46, ZC3H8, ZCCHC7, ZER1, ZFP36L1, ZIC2, ZNF121, ZNF146, ZNF215, ZNF239, ZNF385A, ZNF467, ZNF485, ZNF554, ZNF587B, ZNF692, ZNF695, ZNF90, ZRANB2, ZWILCH, ZWINT, ZXDB

Column: pbio.3001778.s011.xlsx-S1FigE-id
Genes (2092): AASDHPPT, ABCA1, ABCA13, ABCA5, ABCA7, ABCB8, ABCC3, ABCD1, ABCE1, ABCG1, ABHD12, ABI2, ABL1, ABLIM1, ABLIM2, ABLIM3, ABR, ABRAXAS1, ABTB1, ACADVL, ACAT1, ACER3, ACO1, ACOX3, ACSL1, ACSL3, ACSL5, ACSS1, ACTBL2, ACTN1, ACTR3, ACVR1, ADA, ADAM10, ADAM17, ADAM22, ADAM9, ADAMTS12, ADAMTS15, ADAMTS17, ADAMTS8, ADAMTSL1, ADAMTSL4, ADCK1, ADD1, ADGRA3, ADGRF4, ADGRF5, ADGRG1, ADH5, ADIRF, ADM, ADORA2B, ADPRHL1, AFAP1, AFAP1L1, AFDN, AFF1, AFG2A, AGAP3, AGK, AGPAT3, AGPS, AHNAK, AHNAK2, AJUBA, AK5, AKAP17A, AKR1B1, AKR1C3, ALCAM, ALDH1B1, ALDH3B1, ALDH5A1, ALDH6A1, ALKBH5, ALPK2, ALPP, ALS2, AMH, AMMECR1L, AMOTL1, AMPH, ANAPC1, ANAPC4, ANKFY1, ANKH, ANKRD1, ANKRD11, ANKRD13B, ANKRD17, ANKRD30B, ANKRD50, ANKZF1, ANOS1, ANTXR2, ANXA2, ANXA8, ANXA8L1, AP1AR, AP1G2, AP1S2, AP2A1, AP2B1, APBB2, APBB3, APC, APCDD1L, APLP2, APOBEC3F, APOL2, AREG, ARF6, ARFIP1, ARHGAP18, ARHGAP20, ARHGAP22, ARHGAP26, ARHGAP27, ARHGAP28, ARHGAP29, ARHGAP31, ARHGAP32, ARHGAP45, ARHGEF1, ARHGEF10L, ARHGEF12, ARHGEF18, ARHGEF26, ARHGEF28, ARHGEF4, ARID3A, ARID4A, ARID5B, ARK2N, ARL15, ARL5A, ARL5B, ARL6IP6, ARL8B, ARLN, ARMCX2, ARRB2, ARRDC2, ARSI, ASAP1, ASAP2, ASH1L, ASIC3, ASPM, ASPNAT, ASPSCR1, ASRGL1, ASS1, ATF2, ATF5, ATL3, ATM, ATOSA, ATOX1, ATP10A, ATP10D, ATP11A, ATP13A2, ATP1A3, ATP1B1, ATP2B4, ATP5F1A, ATP5F1C, ATP5F1E, ATP5IF1, ATP5MC3, ATP5ME, ATP5MF, ATP5MG, ATP5MJ, ATP5MK, ATP5PF, ATP6V0A1, ATP6V0B, ATP9A, ATP9B, ATPSCKMT, ATRX, AURKB, AVL9, AVPI1, B3GALT5, B3GNT5, B4GALNT3, B9D1, BACH1, BAIAP2, BANF1, BANK1, BAZ1B, BAZ2B, BBOF1, BBS7, BCCIP, BCL2L11, BDH2, BEX3, BHLHE40, BIN1, BIRC2, BLTP1, BMAL2, BMF, BMP1, BMP4, BMP8B, BMPR2, BNIP3L, BOD1L1, BOP1, BORCS6, BRAF, BRCA2, BRIX1, BRMS1, BRSK2, BST2, BTBD7, BTC, BTF3, BTG3, BUB1, BZW1, C11orf68, C12orf75, C18orf54, C1QBP, C1orf115, C1orf198, C1orf21, C2CD3, C2orf69, C4orf46, C5orf34, C6orf141, C6orf52, C9orf72, CA8, CABLES1, CACNA2D1, CALB2, CALD1, CALM3, CAMK1D, CAMSAP2, CAMSAP3, CAMTA2, CAND2, CAPN1, CAPN2, CAPRIN2, CARS1, CASK, CASP1, CASP2, CASP3, CASP6, CASP7, CASP8, CAST, CBL, CBR1, CCAR1, CCDC12, CCDC126, CCDC148, CCDC15, CCDC3, CCDC57, CCDC68, CCDC80, CCDC82, CCDC85B, CCNA1, CCNA2, CCNB3, CCNG1, CCNT2, CCNYL1, CCRL2, CD22, CD24, CD302, CD55, CD58, CD74, CD99, CD99L2, CDA, CDC42EP3, CDCA7, CDCA7L, CDH1, CDH2, CDH3, CDK15, CDK16, CDK20, CDK5RAP1, CDKN2AIP, CDON, CDV3, CEBPB, CELSR3, CEMIP2, CENPE, CENPF, CENPQ, CENPU, CEP350, CEP70, CERT1, CES2, CFAP97, CFL1, CFL2, CFLAR, CHCHD3, CHD2, CHD3, CHD9, CHEK1, CHML, CHMP2B, CHN1, CHST10, CHST11, CHST2, CHTF18, CHURC1, CIBAR1, CIITA, CISD2, CKAP2L, CKAP5, CKS2, CLASP1, CLCN3, CLCN5, CLCN6, CLCN7, CLDN2, CLDN7, CLIC3, CLIC6, CLIP2, CLK1, CLOCK, CLTB, CLTRN, CLU, CMKLR2, CNIH3, CNKSR3, CNOT11, CNOT4, CNOT6L, CNPPD1, CNTROB, COA4, COBL, COL17A1, COL1A2, COL4A1, COL4A2, COL4A5, COL4A6, COL5A1, COL6A1, COL6A3, COL8A1, COLGALT1, COMMD8, COMT, COPS3, COPS4, COQ2, CORO2A, CORO2B, COX18, COX5B, COX6C, COX7A2, COX7B, COX7C, COX8A, CPA4, CPED1, CPLANE1, CPM, CPNE7, CPOX, CPS1, CPT2, CPVL, CRACD, CREB3L1, CREB3L2, CREBBP, CREG1, CRIM1, CRIP2, CRIPT, CRISPLD2, CRK, CRTC2, CSF2RA, CSGALNACT1, CSGALNACT2, CSRNP1, CST6, CSTB, CTBP1, CTDNEP1, CTNS, CTSC, CTSS, CTSZ, CUL5, CWC15, CWC22, CWC27, CX3CL1, CXADR, CXXC1, CYB5R2, CYBRD1, CYFIP2, CYP1A1, CYP20A1, CYP24A1, CYP2S1, CYP2U1, CYREN, CYRIA, CYRIB, CYS1, CYSTM1, CYTH3, DAAM1, DAAM2, DAB2IP, DAGLA, DAPK1, DAPK3, DARS1, DARS2, DBI, DBT, DCAF16, DCAF17, DCAF6, DCPS, DCTD, DCUN1D5, DDIT4, DDX10, DDX18, DDX60L, DENND3, DFFA, DGAT2, DGKI, DHCR24, DHTKD1, DHX15, DISC1, DISP2, DLG5, DLK2, DMD, DMPK, DNAAF9, DNAJB14, DNAJC10, DNAJC13, DNAJC21, DNAJC6, DNAJC9, DNM1, DNMBP, DNMT3B, DOCK10, DOCK4, DOCK7, DOP1B, DPH1, DPP4, DPP9, DPY19L3, DRAM1, DRAP1, DRG2, DSC2, DSP, DST, DUSP1, DUSP4, DUSP8, DVL2, DXO, DYM, DYNC1I1, DYNC1I2, DYNC2H1, DYNLL1, DYNLL2, DYNLT2B, DYSF, DZIP1, E2F5, EBAG9, ECHDC2, ECI1, ECI2, EDIL3, EDNRA, EEF2, EFCAB14, EFNA5, EFNB2, EGFR, EGLN3, EHD1, EHD4, EHF, EI24, EIF1AD, EIF1AX, EIF2AK4, EIF3D, EIF3E, EIF4E, EIF5A, EIF5AL1, EIF5B, ELF3, ELK3, ELK4, ELOB, ELOVL6, ELOVL7, EMC2, EML3, EMP1, EMP3, EMX1, ENDOD1, ENO2, ENOPH1, ENOX1, ENPP1, ENPP4, ENTREP3, ENY2, EPAS1, EPB41L4B, EPC2, EPG5, EPHA4, EPHB3, EPHB4, EPHX1, EPN2, EPOP, EPS8L2, ERBB3, ERBIN, ERC1, ERCC3, ERFE, ERGIC1, ERH, ERO1A, ERRFI1, ESAM, ESPN, ETFB, ETV1, EVC, EVI2A, EVI5, EVL, EVPL, EXOC2, EXOC4, EXOC6B, EXOSC9, F11R, F13A1, F2R, F2RL1, F2RL2, F3, FAAP100, FADD, FADS1, FADS3, FAH, FAM107B, FAM114A1, FAM117A, FAM133A, FAM168B, FAM171A1, FAM193A, FAM193B, FAM20C, FAM3C, FAM76B, FAM89A, FASN, FAT1, FAT3, FAT4, FAU, FAXC, FBP1, FBXL5, FBXL6, FBXL7, FBXO17, FBXO27, FBXO46, FBXO8, FCGRT, FCHSD1, FDX1, FDXR, FECH, FGF5, FGFRL1, FHDC1, FHIP1A, FHIP2A, FHL2, FHOD3, FIG4, FILIP1L, FIP1L1, FKBP1A, FKBP4, FKBP7, FLCN, FLG, FLII, FLNC, FLRT2, FLT1, FLVCR2, FLYWCH1, FMN1, FN3K, FNBP1, FOSL1, FOSL2, FOXA2, FOXF2, FOXO1, FOXQ1, FRAS1, FRMD3, FRMPD4, FRY, FRYL, FSCN1, FST, FSTL3, FTCDNL1, FTH1, FTL, FUNDC1, FUT8, FXR2, FYRD1, FZD1, FZD7, G0S2, G2E3, G3BP2, GABBR2, GALNT1, GALNT10, GALNT14, GALNT6, GAPDH, GAR1, GAS6, GASK1B, GATA6, GATB, GBA1, GCA, GCNT1, GCNT2, GCNT4, GDAP1, GDF15, GDPD5, GEMIN4, GFOD1, GFRA1, GGT5, GGT7, GID4, GIGYF1, GJA1, GJA3, GLCCI1, GLI2, GLO1, GLRB, GLRX5, GLS, GMPR, GNAI1, GNAS, GNG5, GOLGA7B, GOLGA8B, GOLPH3, GORASP2, GPAA1, GPAT3, GPATCH4, GPC6, GPD2, GPER1, GPKOW, GPR107, GPR137B, GPR153, GPR158, GPR161, GPR176, GPR180, GPR39, GPR68, GPRC5A, GPRC5B, GPX1, GPX3, GPX8, GREB1, GRIK2, GRINA, GRIP1, GRPEL1, GRSF1, GSDMD, GSN, GSTA4, GSTCD, GSTP1, GTF3C3, GTPBP6, GUF1, GULP1, GYS1, H1-10, H1-2, H2AX, H2AZ1, H2AZ2, H3-3B, H4C3, HADH, HAS2, HASPIN, HAT1, HAUS1, HAUS2, HAUS3, HCAR1, HCFC1R1, HCN3, HCN4, HDAC6, HEG1, HERC1, HES2, HES4, HEXB, HGS, HHAT, HIBCH, HID1, HINT1, HINT3, HIP1, HIPK2, HIRIP3, HIVEP3, HLA-A, HLA-B, HLA-C, HLA-E, HLF, HMBS, HMGA1, HMGB2, HMGB3, HMGN1, HMGN2, HMGN3, HNMT, HNRNPA3, HNRNPD, HNRNPF, HNRNPH3, HPF1, HPSE, HS1BP3, HS3ST1, HSD17B11, HSF4, HSPA13, HSPA4L, HSPA9, HSPB1, HSPD1, HSPE1, HTR1D, HTT, HYCC2, HYLS1, ICA1, ICA1L, ID1, ID3, IDI1, IER3IP1, IFFO2, IFT27, IFT46, IFT57, IFTAP, IGF1R, IGFBP3, IGFBP4, IGFBP7, IGFBPL1, IL11, IL13RA1, IL18, IL1RAP, IL1RN, IL31RA, IL6, IL6R, ILDR2, IMP4, IMPA2, ING3, INHBB, INO80C, INPP1, INPP4A, INPP4B, INPP5K, INSIG1, INSYN2B, INTU, IPO13, IQGAP3, IQSEC1, IRF5, IRS1, ITGA5, ITGA6, ITGAV, ITGB2, ITGB3, ITM2C, ITPK1, ITPKB, ITPR3, ITSN1, IWS1, JADE1, JARID2, JCAD, JKAMP, JPH1, JPT1, JUND, KANSL3, KAT2B, KAT5, KBTBD11, KCNAB2, KCNJ15, KCNN4, KCNQ4, KCNS3, KCTD11, KDELR3, KDM2A, KEAP1, KIAA0232, KIAA0586, KIAA1549, KIAA1671, KIF3C, KIF7, KIFC1, KIRREL1, KIRREL3, KISS1, KITLG, KLC4, KLF13, KLF3, KLF9, KLHDC8B, KLHL24, KLHL4, KLHL5, KMT2A, KMT2C, KMT2D, KMT5C, KRABD3, KRR1, KRT17, KRT81, KSR1, L1CAM, LAMA5, LAMB1, LAMB2, LAMB3, LAMTOR3, LAP3, LAPTM5, LARP7, LASP1, LCORL, LDLR, LEMD2, LENG8, LEPROT, LETM1, LETMD1, LGALS1, LGALS12, LGALS8, LGALS9, LGMN, LGR5, LIF, LIMD1, LIMK1, LIMS1, LIN54, LIPA, LLGL2, LMBRD1, LMBRD2, LMCD1, LMO4, LMO7, LNPK, LOC128125822, LONRF2, LOX, LOXL2, LPAR1, LPAR5, LPCAT1, LPL, LRATD2, LRBA, LRFN4, LRP12, LRPAP1, LRRC20, LRRC45, LRRC61, LRRC8A, LRRC8C, LRRCC1, LRSAM1, LSM3, LSM5, LSM6, LSM7, LUC7L2, LYAR, LYSMD1, MACF1, MACIR, MAD2L1, MAFF, MAFK, MAGEC1, MAGI1, MAML2, MAN1B1, MAN2A1, MANEA, MANSC1, MAOA, MAP2, MAP3K2, MAP4K4, MAP4K5, MAP7D3, MAP9, MAPK12, MAPK7, MAPKAPK3, MARCHF7, MARK1, MATN3, MAX, MBD1, MBD2, MBOAT2, MBP, MCAM, MCC, MCCC1, MCM6, MCRIP1, MCUB, MDFIC, ME2, MECOM, MED11, MED14, MED28, MEF2C, MEGF6, MERTK, METAP1, METRN, METTL14, METTL5, METTL8, MEX3C, MFGE8, MFSD2A, MFSD6, MGAT4A, MGAT5, MGST1, MIA2, MIB1, MICA, MICAL1, MID1IP1, MID2, MIDEAS, MIF, MINK1, MIPOL1, MIS12, MISP, MITF, MKI67, MKNK1, MKRN1, MKRN3, MMP14, MMP15, MMP24, MNT, MOB1B, MOB3B, MOB4, MOCOS, MOCS1, MORC4, MPDZ, MPHOSPH8, MPP1, MPP2, MPP4, MPP7, MPST, MPV17L2, MRFAP1, MRFAP1L1, MROH6, MRPL1, MRPL11, MRPL13, MRPL20, MRPL21, MRPL51, MRPL52, MRPS18C, MRPS22, MRPS33, MRPS6, MRPS9, MSANTD2, MSANTD3, MSN, MT1E, MT2A, MTCL1, MTHFD2L, MTHFR, MTLN, MTMR12, MTPN, MTR, MTSS2, MTX2, MUS81, MUSK, MVB12A, MXRA8, MYBBP1A, MYCBP2, MYEOV, MYH14, MYH15, MYLIP, MYLK, MYO10, MYO15B, MYO1C, MYO1E, MYO1F, MYO1G, MYO5C, MYO6, MYOF, MZT2B, NAA11, NAA15, NAAA, NAB1, NABP1, NACC2, NADK2, NAF1, NALCN, NAMPT, NARS1, NAT14, NATD1, NAV1, NAV3, NBEAL1, NBPF15, NBPF3, NBPF8, NBPF9, NCAPH, NCBP3, NCEH1, NCF2, NCK2, NCKAP1, NCOA4, NCOR2, NDEL1, NDFIP2, NDRG1, NDUFA1, NDUFB1, NDUFB2, NDUFB3, NDUFB4, NDUFB7, NDUFC1, NDUFS5, NDUFS6, NDUFV1, NECTIN1, NECTIN3, NEDD4L, NEDD9, NEGR1, NEIL3, NEK1, NEK11, NELFA, NEMP2, NES, NEU1, NEURL4, NEXN, NFE2L2, NFIL3, NFIX, NFKB1, NFKBIA, NFYA, NGFR, NHERF1, NHS, NIBAN1, NIF3L1, NIFK, NINJ2, NIPAL1, NIPBL, NKAPD1, NKX3-1, NLGN2, NMD3, NME2, NME4, NNT, NOAZFP, NOP10, NOP14, NOTCH2, NPAS2, NPAT, NPC1, NPM3, NPTXR, NQO1, NR2C1, NR2F1, NR2F2, NR2F6, NRIP1, NRP2, NRXN3, NSD2, NTN4, NUAK2, NUDT9, NUP155, NUP205, NUP210, NUP35, NUP54, NUP88, NXN, NYAP2, OBSL1, OCIAD1, OCIAD2, OLA1, OLR1, OPN3, ORC2, ORC4, OSBPL1A, OSBPL3, OSBPL6, OSTC, OSTM1, OTUB2, OTUD4, OVCH2, OXR1, P2RX4, P2RX5, P2RY2, P3H2, P3H3, P4HA2, PABPC1L, PACRGL, PAFAH1B2, PAICS, PAIP2B, PALLD, PAN2, PAPSS1, PARD3B, PARD6B, PATJ, PAWR, PAX8, PBDC1, PCBP1, PCBP2, PCDH7, PCDHB11, PCDHB13, PCDHB14, PCDHB16, PCDHB9, PCDHGB2, PCOLCE2, PCSK6, PDCD4, PDCL3, PDE1C, PDE4B, PDE5A, PDE9A, PDGFC, PDGFRB, PDLIM1, PEA15, PEDS1, PELI2, PEMT, PER3, PET100, PFDN2, PFDN4, PFKP, PGF, PGLS, PHETA2, PHF10, PHKA2, PHLDA1, PIAS2, PIAS3, PIDD1, PIEZO1, PIEZO2, PIGW, PIK3C3, PIK3CD, PIMREG, PIP4P2, PITPNA, PKD2, PKMYT1, PKP2, PKP3, PLA2G12A, PLA2G4D, PLBD2, PLCB4, PLCD3, PLCXD1, PLD2, PLEKHA1, PLEKHA3, PLEKHG4, PLEKHG4B, PLEKHH1, PLEKHH2, PLIN2, PLK4, PLOD2, PLOD3, PLPP2, PLPP3, PLPP4, PLRG1, PLXDC2, PLXNA3, PLXNA4, PLXNB3, PMP22, PNP, PNPLA2, POC1B, PODXL, PODXL2, POGLUT3, POLD2, POLI, POLR1A, POLR1B, POLR2B, POLR2D, POLR2F, POLR2L, POLRMT, PON3, PPA2, PPAT, PPDPF, PPFIA4, PPIG, PPIL3, PPM1E, PPM1H, PPME1, PPP1CA, PPP1R13L, PPP1R14B, PPP1R15A, PPP2R1B, PPP2R5C, PPP3CA, PPP4R4, PPP6R3, PPTC7, PRDM8, PRDX1, PRELID1, PREP, PRICKLE2, PRKAA1, PRKAG2, PRKAR2B, PRKCA, PRKCE, PRKCZ, PRKDC, PRKG1, PRKRA, PRLR, PRMT6, PRNP, PRPF19, PRPF40A, PRPF6, PRPSAP2, PRRC2C, PRRG4, PRSS16, PRSS23, PRTG, PRUNE1, PRXL2A, PSD4, PSMA3, PSMA6, PSMC4, PSMD14, PSPC1, PSTPIP2, PTBP3, PTEN, PTGER4, PTGES, PTGFRN, PTGR1, PTK2B, PTK7, PTMS, PTPN1, PTPN14, PTPN4, PTPRC, PTPRJ, PTPRK, PTPRQ, PTPRS, PTTG1, PTTG1IP, PTX3, PUDP, PVR, PXDN, PXK, PXN, PYGB, PYGL, PYGO1, QARS1, QDPR, QKI, QSER1, QSOX1, R3HDM1, RAB1B, RAB28, RAB30, RAB37, RAB3GAP1, RAB6B, RAB8B, RABAC1, RABEP1, RABGGTA, RAC3, RAD1, RAD51C, RADIL, RADX, RAI1, RAI14, RALB, RAMP1, RANBP17, RANBP2, RAP1GAP2, RAP2B, RAPGEF2, RAPH1, RARRES2, RASA1, RASEF, RASGRP3, RASSF7, RAVER2, RBBP8, RBIS, RBKS, RBM18, RBM20, RBM24, RBM47, RBMS2, RBPJ, RBPMS, RCN1, RCN2, RCSD1, RDX, RECQL4, REEP3, RELL2, RELN, REPIN1, REST, REV1, REXO2, RFC1, RFNG, RFTN1, RGL2, RGS12, RGS17, RGS4, RHBDD2, RHBDF1, RHBDF2, RHEB, RHOB, RHOBTB1, RHOBTB3, RHOC, RHOD, RHOT2, RIF1, RIMS1, RIMS2, RIN1, RNASEH2C, RND3, RNF122, RNF128, RNF138, RNF144A, RNF144B, RNF180, RNF2, RNF213, RNF214, RNF26, RNF4, ROCK1, ROMO1, ROR1, RPA1, RPH3AL, RPL10A, RPL11, RPL12, RPL17, RPL24, RPL29, RPL30, RPL31, RPL32, RPL34, RPL35, RPL35A, RPL36, RPL36AL, RPL37, RPL37A, RPL38, RPL41, RPLP1, RPS15, RPS16, RPS20, RPS21, RPS23, RPS24, RPS25, RPS29, RPS6KA2, RPS6KA3, RPS6KA4, RPS6KL1, RPUSD4, RRAD, RTKN, RTL3, RTN2, RTN3, RUFY1, RUNDC1, S100A2, S100A4, S100A6, SACK1G, SACK1H, SACS, SAMD9L, SAP130, SAT2, SATB1, SATB2, SBK3, SBNO1, SBNO2, SCARA3, SCARB1, SCARF2, SCD, SCLT1, SCN5A, SCNN1A, SCP2, SDAD1, SDC2, SDF2L1, SDR16C5, SEC14L6, SEC24B, SEC24D, SEC31A, SEC61B, SELENOH, SELPLG, SEM1, SEMA3A, SEMA3D, SEMA4D, SENP3, SEPTIN10, SEPTIN11, SEPTIN2, SEPTIN7, SERINC2, SERPINA1, SERPINB1, SERPINE1, SERPINE2, SERPINH1, SERTAD2, SETD7, SF1, SF3A2, SF3B1, SF3B2, SFN, SGMS2, SGO2, SGPL1, SGSM2, SH2B3, SH3BGRL3, SH3BP4, SH3D19, SH3KBP1, SH3PXD2B, SH3RF1, SH3TC2, SHC3, SHISA2, SHMT1, SHROOM2, SHROOM3, SHTN1, SIK2, SIK3, SIPA1, SIPA1L2, SIPA1L3, SIRAL1, SIX5, SKA1, SKP2, SLAIN2, SLAMF7, SLBP, SLC10A7, SLC12A9, SLC16A13, SLC1A1, SLC1A5, SLC1A7, SLC20A1, SLC22A23, SLC25A11, SLC25A12, SLC25A23, SLC25A29, SLC25A30, SLC25A35, SLC25A4, SLC25A6, SLC29A3, SLC2A1, SLC2A13, SLC2A4RG, SLC2A6, SLC30A1, SLC30A9, SLC35B4, SLC35F2, SLC35F5, SLC36A4, SLC37A1, SLC37A2, SLC38A7, SLC39A8, SLC41A2, SLC43A1, SLC43A2, SLC46A3, SLC4A11, SLC4A1AP, SLC4A2, SLC4A4, SLC4A7, SLC4A8, SLC52A2, SLC5A3, SLC71A1, SLC7A11, SLC7A4, SLC7A5, SLC9A6, SLC9A7, SLCO2A1, SLFN13, SLIRP, SLK, SMAD2, SMAD4, SMAD7, SMAGP, SMARCA1, SMARCA5, SMARCAD1, SMG1, SMPD3, SMPD4, SMURF2, SMYD2, SMYD4, SNAPC1, SNRNP200, SNRPD1, SNRPD2, SNRPE, SNRPF, SNTB1, SNX10, SNX33, SOCS1, SOCS2, SOD1, SORBS2, SORL1, SOX13, SOX4, SOX9, SP110, SP3, SPC25, SPDEF, SPDL1, SPEN, SPG21, SPHK1, SPINDOC, SPINT1, SPRY2, SPRY4, SPTBN1, SQSTM1, SREBF1, SREBF2, SRGN, SRI, SRP72, SRP9, SRPRA, SRPX, SRSF6, SRSF8, SSB, SSBP1, ST3GAL4, ST3GAL5, ST6GAL1, ST8SIA4, ST8SIA5, STARD7, STAT1, STAT3, STC1, STEAP1, STEAP2, STEAP3, STIM2, STK10, STK11IP, STK17B, STK24, STK32C, STK40, STMN3, STMP1, STON1, STON2, STRADB, STS, STT3A, SUB1, SUCO, SULT1C2, SUMO1, SUSD2, SVIP, SYAP1, SYNE1, SYNE2, SYNGR1, SYNGR2, SYNPO, SYT15B, SYTL2, TACC1, TACC2, TACC3, TADA2B, TAF15, TAF2, TANC1, TANGO2, TANK, TAOK3, TAPT1, TARS1, TBC1D1, TBC1D10B, TBC1D14, TBC1D2B, TBC1D8, TBC1D8B, TBC1D9, TBCA, TBL3, TBXAS1, TCN1, TECPR1, TENM3, TENT5A, TENT5C, TEPSIN, TET2, TGFBI, TGFBRAP1, TGM2, THBD, THEM6, THRA, THRB, THSD7B, TIAM1, TIFA, TIMM13, TIMM8B, TIMM9, TIPARP, TLCD3A, TLE4, TLE5, TLK1, TLN2, TLNRD1, TLR1, TLR2, TLR4, TLR6, TM4SF1, TMA16, TMA7, TMC6, TMCC3, TMCO6, TMEM106B, TMEM123, TMEM127, TMEM129, TMEM131, TMEM135, TMEM154, TMEM156, TMEM165, TMEM184C, TMEM185B, TMEM192, TMEM237, TMEM25, TMEM255B, TMEM258, TMEM259, TMEM40, TMEM65, TMEM71, TMOD2, TMSB4X, TMT1A, TMX4, TNC, TNFRSF10D, TNFRSF11A, TNFRSF1B, TNFRSF21, TNFSF18, TNIK, TNK2, TNRC6B, TNS1, TNXB, TOM1L2, TOMM22, TOMM5, TOMM7, TONSL, TOP3A, TOX2, TP53, TPBG, TPD52, TPGS2, TPK1, TPRN, TRAPPC2, TRAPPC6B, TRAPPC8, TRIB1, TRIM24, TRIM5, TRIM56, TRIM6, TRIM9, TRIML2, TRIO, TRMT112, TRMT1L, TRRAP, TSC22D1, TSN, TSPAN15, TSPAN33, TSPAN8, TSPAN9, TSR1, TST, TTC21B, TTC39C, TTC9, TTL, TTYH2, TTYH3, TUBGCP6, TULP3, TVP23B, TXLNG, TXN, TXNIP, TXNL1, TXNRD1, UBA6, UBASH3B, UBE2D3, UBE2K, UBE3D, UBE4A, UBL3, UBN2, UBR5, UCHL3, UEVLD, UGCG, UGDH, UGGT1, ULBP2, UNC50, UNC93B1, UPF3B, UPK1B, UPP1, UQCC5, UQCR10, UQCRB, UQCRQ, URB1, USB1, USO1, USP22, USP24, USP25, USP28, USP38, USP46, USP53, USP7, USP9X, UST, UTP20, UTP3, UTP6, UXS1, VAMP2, VAMP4, VARS1, VEGFA, VEGFB, VGLL2, VGLL3, VIM, VLDLR, VPS13D, VPS26B, VSIG1, WASF2, WBP2, WDFY3, WDR1, WDR12, WDR33, WDR35, WDR7, WDR72, WDR75, WDR81, WDR90, WFS1, WNK2, WNT3, WRAP53, WT1, WWC3, WWP1, WWP2, XBP1, YAP1, YBX3, YIPF4, YLPM1, YOD1, YPEL5, ZBED11, ZBED3, ZBTB35, ZBTB38, ZBTB47, ZC3H12C, ZC3H13, ZC3H15, ZC3H7B, ZC3H8, ZC3HAV1L, ZC4H2, ZEB1, ZFR, ZFX, ZFYVE28, ZG16B, ZGRF1, ZMAT2, ZMYND8, ZNF106, ZNF114, ZNF175, ZNF224, ZNF24, ZNF251, ZNF28, ZNF300, ZNF318, ZNF334, ZNF395, ZNF431, ZNF468, ZNF579, ZNF699, ZNF703, ZNF704, ZNF721, ZNF827, ZNF841, ZNRF1, ZSCAN18, ZW10
